Paper: PMC4494954
Gene lists read by software from the paper's tables and supplementary files (Rummagene). Names were converted to human gene symbols, whatever the organism studied; row order is not kept.

Column: oncotarget-06-12505.nxml--GeneID
Caption: to their untreated counterparts, than to other treated cell lines (Figure 5E). We identified **2**  Differentially expressed genes after 20 passages of continuous treatment with AGI-5198 (FDR<0.05)The expression levels are shown in Reads per Kilobase per Million (RPKM)COL1A2RFPL4APTGDSPOSTNADAMTS12IFI27CLIC3RYR2DIO2ROS1
Genes (10): ADAMTS12, CLIC3, COL1A2, DIO2, IFI27, POSTN, PTGDS, RFPL4A, ROS1, RYR2
